Paper: PMC7057567
Gene lists read by software from the paper's tables and supplementary files (Rummagene). Names were converted to human gene symbols, whatever the organism studied; row order is not kept.

Column: 12915_2020_752_MOESM10_ESM.xlsx-Annotation_of_hiBiv_human-Unnamed_3
Caption: ratio while loBiv had a low ratio (Additional file 9: Figure S8; Additional file **10**)  Table S2. This additional table contains: human hiBiv and loBiv genomic coordinates, strand and neighbouring gene
Genes (509): CYP26C1, COL2A1, NEUROG2, FLI1, ABR, KCNK10, SATB2, MN1, CABP7, NELL1, OSR2, OTX1, FFAR4, PAX7, PAX9, NEUROD1, LRRC38, ZFYVE28, EFNA1, NKX2-4, FEZF2, NTF3, OSTM1, MNX1, HES7, BARX2, SLC6A7, SHE, EN1, MEOX2, DLX6, CHAT, MESP1, SLC30A2, NFIX, MEIS3, DDN, COMP, SLC6A5, ZNF436, CDK5R2, PRTG, PGR, NKX2-5, SOWAHA, PITX3, ISL2, MSC, MLNR, MT1G, TFAP2C, SKOR1, TBX18, TMEM132E, DRGX, PPP2R2C, HLX, PAX5, LRRK1, PAX1, PDGFB, WNT2, ZNF503, HS3ST3B1, C11orf58, CNPY1, DUOX1, CRMP1, SOX14, FOXQ1, NPBWR1, SAMD5, GATA3, SLC4A10, LHX9, SIM1, CDH22, HOXD1, IHH, POU3F2, ROBO3, DNAJC22, HIC1, PHOX2A, HOXD3, WNT7B, ASCL1, CCNO, TPPP3, OTP, VSTM2B, SHH, SLC32A1, NR2F1, PHOX2B, DPYSL2, WNT11, CA10, CPLX1, GFI1, TMEM59L, POU4F2, LMX1A, HRK, CPEB1, MT1A, CBX8, BARHL2, VSIG2, SCD5, ADRB1, PRDM8, HOXC13, NEUROG3, EMX1, LRRC71, DBX1, SLIT2, KCNK4, TMEM233, TP73, SKOR2, NRGN, GCGR, PIGZ, KLHL35, TRH, EPHB3, INSM1, HPCAL4, BARX1, OTOP3, SLC18A3, MAFA, USH1G, FOXG1, ADGRB1, ANP32B, NR2E1, PRRX1, INSRR, HOXD9, FOXE1, HSF4, CACNA1G, FGF3, NPAS1, HOXD8, FOXL1, LGI3, VSX1, RASGRF1, SP5, FOXJ1, GHSR, PDGFRA, GAD2, HOXA13, MT1M, PAX6, ISL1, DIO3, NCR3LG1, NKX2-2, CIMAP1B, FOXI2, ITGB2, KLF2, TLX1, PHLDB1, PRAC2, KCNS2, COL12A1, DMRTA2, ALX4, CALY, RAX, NXPH4, PTF1A, OLIG2, WNT10A, MAB21L1, TBX20, PAX8, RIPK4, HMX3, FGF8, EBF1, STK3, TCEA2, EGR3, MYL3, IER5L, GPR88, SHISA7, GDNF, PRDM12, SIX3, CPT1A, FOXD2, SHISA8, ACSS1, FOXL2NB, ESRRG, HOXB9, GABBR2, NKX2-8, CHRM2, GDF7, MSX1, TBX2, DLX5, FBXL16, DMRT1, WNT5B, CIDEA, LGR5, LHX4, KCNH3, OSR1, OTOP2, ARID3C, SSTR1, IRF4, MT-ND4L, CXCL16, IRX1, ZIC4, MYF6, NR2F2, C1QL4, EVX2, PAX3, ZBTB16, FOXE3, GSC2, GALR2, SFTPC, NOTUM, TLX2, KY, BARHL1, PAH, TLX3, TBX3, ONECUT1, COXFA4L2, DUOX2, HOXA1, TRADD, FZD10, DUOXA2, EOMES, BMI1, HMX1, PTH2, HOXD12, MKX, NT5C1A, LBX2, TWIST2, EMX2, LHX3, GBX2, RTN4RL1, CALCA, DLX4, LIMCH1, CERKL, TBX15, GATA6, CYP24A1, ESAM, ADCY4, TMEM132C, FAM163A, MDGA1, DLX2, SPAG6, KCNK9, RCN1, HES4, FGF9, BMP6, FZD1, TBXT, SLC6A17, VWA5B2, CITED1, LMO1, PTCH1, GATA5, TSPAN8, HOXA3, SIX6, MAP6, TCEA3, EGR4, CRIP1, KCNJ5, WNT7A, EBF4, POU4F1, MAFB, CSMD3, CRTAC1, UCN, WNT3A, HMX2, TBX4, GRID1, SHOX2, SIX2, BHLHE23, PITX1, FOXC2, ICAM5, NKX3-2, TRIM67, VGLL2, FOXA1, PDE10A, WT1, HOXA5, WRAP73, ONECUT2, CHRD, LTK, OLIG1, SOX17, TTC6, CDX2, PCDH17, NKX1-1, DUOXA1, RFX4, TSPEAR, TBR1, TFAP2E, PRDM6, CBX4, NKX2-6, SPON1, MT-ND4, TWIST1, LEF1, PDX1, CYP26A1, GSX2, PCDH8, GP1BB, POU3F3, ZNF518B, LHX6, HES2, WNT10B, PROX1, ANXA2R, LRRTM1, HHIP, ARX, TFAP2D, GATA2, PRDM16, ZNF512B, NKX6-2, OLIG3, BMP1, IRX3, NKX2-3, SIX1, PRPH, TFAP2A, ADCYAP1, TFAP2B, GDF6, CNTFR, FOXF1, EFCC1, KIAA1217, ANKRD63, MCIDAS, RAI1, HOXC4, ZMYND15, RSPO1, CNGA3, ATOH8, NTN1, SAMD11, ADRB3, LHX5, INHBB, C1QL1, HPSE2, EVX1, ASCL2, HOXC9, ALX3, ST6GALNAC2, BSX, SGPP2, ITPKA, PNMA2, WLS, HOXA6, BNC1, MT-ND3, MT1H, GJB2, FBXL8, NEFH, PRAC1, BTG2, MT-ND6, SP9, FOXB2, FOXD1, NXPH1, MT-CYB, TAL1, SOX1, GRIN1, GRIK3, HOXA7, ZIC1, GSC, SIM2, PLXNC1, WNT1, CRLF1, FEV, MECOM, GRP, NFIC, FOXL2, DLX1, BHLHE22, MT-ND5, RAET1G, MAMLD1, HELT, NEUROG1, HOXD13, OAF, TDRD10, DLL4, PPIE, NEUROD2, BMP7, NPTX1, LONRF3, NKX2-1, HAND1, LMX1B, FOXF2, BEAN1, HOXA4, RSPO3, TSPAN31, DLX3, TBX1, CFAP92, HAND2, SECTM1, FOXA2, CDC37, ESPN, EBF3, SOX18, VAX2, BCL2L11, CATSPERZ, TBX21, GJB6, MYOD1, KCNA4, SCRT1, GRIN2C, GPR101, FOXC1, TYMP, POU4F3, PLEC, TBX5, SLC6A4, IRX4, VSX2, KAZALD1, CBLN1, LHX8, LRRC26, ESX1, SV2C, NFATC1, EBF2, PCDH19, FGF5, RSRC1, DHH, PAX2, DMRT3, CRYBA2, PTHLH, NKX6-1, WNT6, CYP26B1, VAX1, MSX2
